Gene lists read by software from the paper's tables and supplementary files (Rummagene). Names were converted to human gene symbols, whatever the organism studied; row order is not kept.

Genes (669): AASS, ABAT, ABCA5, ABCA6, ABCA9, ABHD14B, ABR, ABTB1, ACADL, ACAN, ACBD3, ACER3, ACOX1, ACSM3, ACSM5, ACSS1, ACTG1, ADAMTS5, ADAMTS7, ADI1, ADIPOQ, ADIPOR1, ADIPOR2, ADK, ADO, ADRB2, AEBP1, AEN, AFF1, AGA, AHCYL1, AHR, AKAP13, ALAS1, ALDH16A1, ALDH9A1, AMFR, AMPD2, ANGPTL1, ANGPTL7, ANKRD17, AP2A2, APBB3, APOL6, ARF4, ARFGEF2, ARHGEF19, ARHGEF37, ARMC8, ARMCX2, ATG13, ATOH8, ATP1A2, AUTS2, AVEN, AZIN1, B3GALNT1, B3GNT9, B4GALT5, BACE2, BAIAP2, BCAR3, BCL2L1, BCL6, BECN1, BGN, BHLHE41, BHMT2, BKGD, BMAL1, BMAL2, BMP1, BMP4, BRD8, BTD, BTF3L4, BTG1, BTG2, BTN3A1, BTN3A3, C11orf24, C19orf12, C1GALT1, C1QTNF6, C3, C5, C5orf15, C6, C7, C8orf82, CABLES1, CADM1, CADM2, CALCOCO1, CALCOCO2, CALM3, CANT1, CARD6, CARNMT1, CAVIN3, CBS, CC2D1B, CCDC28A, CCDC28B, CCDC90B, CCNL2, CD109, CD248, CD34, CD38, CDC25B, CDC27, CDKN1A, CDKN2C, CEP15, CERS2, CFLAR, CFP, CHD3, CHPF, CHPF2, CHST11, CHST14, CIAO1, CILP2, CKAP4, CLDN11, CLIP4, CLK1, CLK4, CLSTN2, CMAS, CNOT8, CNPPD1, COA5, COG6, COL12A1, COL3A1, COL6A1, COL6A2, COL8A2, COPB2, COPZ2, CPAMD8, CPEB4, CPNE5, CRABP2, CREB3L1, CREBZF, CRTC2, CRYZ, CSDC2, CSE1L, CTBP2, CTH, CTNNBL1, CTSF, CTTNBP2, CUL3, CUL4B, CX3CL1, CXCL12, CXXC5, CYB561, CYB5D1, CYGB, CYP26B1, CYP4B1, CYP4F11, DBN1, DBT, DCAF6, DCAF8, DCTPP1, DCXR, DDB2, DDX3Y, DEDD, DEDD2, DHCR24, DHRS1, DHTKD1, DISP1, DNAJB2, DPF2, DPYSL3, DSE, DUOX1, DUSP14, ECM1, EEF1A1, EEIG2, EFEMP2, EHBP1, EIF2D, EIF3A, EIF4G1, EIF4H, ELK4, ELMOD3, ELP2, ELP5, EMB, EML2, EMP1, ENPP4, ENPP5, EPHB1, ERBB2, ERG, ERLEC1, ERRFI1, ETFDH, ETNK2, ETS1, ETV1, EXOC3, EXOSC6, EXT1, EXTL2, F2R, FADS2, FADS3, FAM161A, FAM20C, FAM76B, FAP, FAS, FAXDC2, FBLN1, FBRSL1, FBXO2, FBXO42, FDXR, FGFBP2, FGFR1OP2, FHL2, FHL3, FKBP10, FKBP4, FLCN, FN1, FNBP1L, FNDC10, FOXO4, FOXP1, FUBP1, FXR1, FZD7, GADD45A, GAP43, GAS6, GAS7, GATD3, GCHFR, GDF10, GDF6, GHR, GID8, GJC1, GLI3, GLIPR2, GLIS1, GLIS2, GLIS3, GLUL, GOLIM4, GOLT1B, GON7, GORASP1, GORASP2, GPC4, GPCPD1, GPD2, GPR153, GPR88, GPRC5C, GPSM1, GPX7, GSTM3, GSTM4, GTF2IRD2B, GTPBP2, GTPBP6, HCLS1, HDLBP, HEBP1, HENMT1, HEXA, HGF, HIF3A, HMCES, HMGCS1, HNRNPA3, HS6ST2, HSF2, HSPA4, HVCN1, HYAL1, IER5, IFNGR2, IFT80, IL11RA, IL2RA, IL32, IL6R, IL6ST, ING5, IP6K2, ISG20L2, ITGA10, ITGA3, ITGA5, ITIH5, ITLN2, ITPKB, JADE1, JMJD1C, JUP, KATNBL1, KCND3, KCNIP3, KCNK15, KCTD11, KCTD18, KCTD4, KDELR2, KDM3A, KDM4A, KDM5D, KHDC4, KIF5C, KLF11, KLHL21, KMT5A, KREMEN1, LAMA4, LAMP5, LGALS8, LHFPL6, LINGO1, LONRF3, LOXL2, LPIN3, LRATD2, LRRC15, LRRC57, LRRC8A, LSM10, LSMEM1, LSS, LYNX1, MACIR, MAF1, MAGED1, MAP2K7, MAP7D1, MAPRE1, MARCKS, MARVELD1, MAT2B, MATN3, MAX, MBD2, MBOAT1, MBOAT7, MCCC1, MEIS2, MEOX1, MFAP3, MMS19, MOB4, MRC2, MRPL19, MRPL41, MRPL45, MS4A4E, MTA1, MTCH1, MTM1, MTURN, MUTYH, MXRA7, MXRA8, MYADM, MYOC, MYOZ2, NAALADL2, NADK, NBPF1, NCF1, NCKIPSD, NCS1, NEGR1, NEIL2, NES, NET1, NFIC, NGF, NHSL3, NIPSNAP3A, NISCH, NMT1, NPHP3, NPR2, NPTXR, NR2F6, NREP, NRSN2, NTM, NUDT12, OARD1, ODR4, OLFML2B, OSER1, P2RY12, P4HA1, PAIP2B, PALD1, PATJ, PAX7, PAXBP1, PCDH1, PCMTD1, PDHB, PDK2, PDK4, PDLIM3, PER2, PFKFB3, PGM3, PHF20, PHLDA2, PHLDA3, PHYHD1, PIAS1, PIGG, PINK1, PIP4P2, PITRM1, PKM, PLA2G6, PLCD3, PLCH1, PLCXD3, PLEKHG5, PLEKHM1, PLK3, PLXDC1, PLXNA1, PNMT, PNPLA2, PODN, PODNL1, PODXL2, POGLUT2, PPIC, PPP1R2, PPP1R3E, PPWD1, PREX1, PRIMA1, PRLR, PROS1, PRP4K, PRRX1, PSD3, PTCD3, PTGFRN, PTK7, PTPRF, PWP1, PWWP3B, PYCR1, RAB11FIP1, RAB9A, RAF1, RAI14, RAMP1, RAP1GAP2, RASSF4, RASSF8, RBBP4, RBM38, RBM5, RCN3, RECQL, REEP6, RERE, RETREG3, RGL1, RHNO1, RHOA, RHOB, RHOBTB2, RIN2, RIOK3, RLIG1, RNF114, RNF19A, RNF19B, ROGDI, RPL15, RPRML, RPS6KA4, RPS9, RRAGC, RRAS2, RSPO1, RTP4, RUFY3, RUNX1, RUNX2, RWDD2B, S1PR2, S1PR5, SCAP, SCMH1, SDC4, SELENON, SELENOW, SEMA3F, SERPINE1, SERPINE2, SETMAR, SFXN3, SGCD, SH3PXD2B, SH3YL1, SHMT2, SLA, SLC17A9, SLC26A2, SLC31A2, SLC41A1, SLC41A2, SLC44A3, SLC47A1, SLC7A7, SLFN11, SLN, SMPDL3A, SMYD2, SNED1, SNN, SNTA1, SNTB1, SORCS1, SPART, SPATA6, SPPL3, SPSB3, SSC5D, SSR1, ST3GAL1, ST3GAL2, ST3GAL5, ST6GALNAC6, ST7, STAT3, STEAP3, STK32A, STOML1, STRA6, STXBP1, SUCLA2, SUSD1, SWAP70, SYAP1, SYNDIG1, SYNE3, SYNJ2, SYPL1, TANK, TBX18, TCEAL2, TCEAL4, TERF2, TFE3, TFG, THAP12, THBS1, THNSL2, THRA, THY1, TIAM1, TIMP4, TIPE3, TIPRL, TLN2, TLR4, TM2D1, TMBIM1, TMED10, TMEM106C, TMEM132A, TMEM132E, TMEM150A, TMEM164, TMEM185B, TMEM192, TMEM237, TMEM245, TMEM43, TMEM98, TNFAIP6, TNFRSF12A, TNNC1, TOB2, TPCN2, TPPP, TPRG1L, TPST1, TRIAP1, TRIM63, TSC22D3, TSKU, TSPAN14, TSPAN5, TSPAN6, TSPYL2, TSPYL5, TTC3, TUBA1B, TUBB2A, TWIST2, TXNRD2, UBE2N, UBE2R2, UBE2Z, UBXN1, UBXN2B, UNC5B, UPF1, USP4, UTP11, VASH2, VEGFA, VOPP1, VPS26C, VPS41, VSIG4, VWA1, WASF3, WBP2, WDR19, WDR36, WDR83, WIF1, WIPI2, WNT5A, WNT9B, WWTR1, XXYLT1, YWHAQ, ZBED3, ZBTB2, ZBTB22, ZBTB7C, ZER1, ZFAND3, ZFAND5, ZFY, ZFYVE27, ZNF281, ZNF577, ZNF680, ZSWIM8, ZYX
Column: Table1.xlsx-7_GSE153555_blue_module-blue_module

Genes (11): ATP1A2, BTG2, CD34, COL3A1, CXCL12, GAS7, MCCC1, PWWP3B, RHOB, SGCD, TNFAIP6
Column: Table1.xlsx-9_GSE153555_RF-Unnamed_1

Genes (2038): A2M, AAMDC, AASDHPPT, AASS, ABCA1, ABCA2, ABCA5, ABCA8, ABCB7, ABCC9, ABCD3, ABHD3, ABI2, ABLIM1, ABRAXAS2, ACAD8, ACADM, ACADSB, ACAT1, ACBD3, ACER3, ACOT11, ACP1, ACSL3, ACSL6, ACTN2, ACTN3, ACTR10, ACTR2, ADAM23, ADAM33, ADAMTS5, ADAMTSL3, ADARB1, ADCY2, ADCY7, ADD3, ADGRA3, ADH4, ADHFE1, ADIPOR2, AFDN, AFF3, AFF4, AGBL3, AGGF1, AGK, AGL, AGMAT, AGO3, AGO4, AGPAT5, AGTPBP1, AHCTF1, AHCYL2, AHNAK, AKAP1, AKAP12, AKAP13, AKAP19, AKAP7, AKAP9, AKTIP, ALDH5A1, ALDH6A1, ALPK1, ALPK2, AMPD1, ANAPC16, ANGEL2, ANGPT1, ANK1, ANK2, ANK3, ANKH, ANKIB1, ANKMY2, ANKRA2, ANKRD12, ANKRD17, ANKRD23, ANKRD28, ANKRD36, ANKRD36B, ANKRD42, ANKRD46, ANKRD50, ANKS1A, ANO5, ANOS1, ANP32A, ANP32E, ANXA1, AP1G1, AP1S1, AP5M1, APIP, APOBEC2, APOBEC3C, APOO, APOOL, APPL1, AQP4, AR, ARFGEF1, ARGLU1, ARHGAP12, ARHGAP18, ARHGAP21, ARHGAP24, ARHGAP28, ARHGAP29, ARHGAP30, ARHGAP35, ARHGAP42, ARHGEF12, ARHGEF6, ARHGEF7, ARID4A, ARIH2, ARK2N, ARL1, ARL6IP5, ARLN, ARMC9, ARMCX1, ARMCX3, ARMCX4, ARNT, ARPC2, ARPP21, ART3, ARV1, ASAH1, ASAP2, ASB4, ASB8, ASF1A, ASH1L, ASPA, ASPH, ASPN, ASXL2, ATAD1, ATF2, ATF7IP, ATG2B, ATM, ATMIN, ATOSA, ATP10B, ATP1A2, ATP1B1, ATP1B4, ATP2A1, ATP2A2, ATP2B2, ATP2B4, ATP2C1, ATP5F1A, ATP5IF1, ATP5MG, ATP5PB, ATP5PF, ATP5PO, ATP6V1D, ATP8A1, ATP8B1, ATPAF1, ATRX, ATXN1, ATXN10, AUH, AURKA, AZIN1, B2M, B3GALNT2, B3GLCT, BARD1, BAZ2B, BBS2, BBX, BCAS2, BCHE, BCKDHB, BCL2, BCL2L14, BCLAF1, BDP1, BEX2, BHLHE41, BICC1, BICRAL, BIRC6, BIVM, BKGD, BLCAP, BLOC1S6, BLTP1, BMP5, BMPR1A, BOD1L1, BORCS8, BPGM, BPNT2, BPTF, BRCC3, BRD3, BTBD1, BTBD6, BTBD7, BTNL9, BTRC, BZW2, C10orf71, C17orf75, C1D, C1orf115, C2CD5, C2orf68, C5orf24, C6orf62, CA14, CA3, CAB39, CACNA1S, CACNA2D1, CACYBP, CALD1, CAMK2B, CAMK2D, CAP2, CAPN2, CAPN3, CAPRIN1, CAPRIN2, CAPZA2, CARNS1, CASD1, CASQ1, CASQ2, CASZ1, CAT, CAV1, CAV2, CAVIN1, CBR4, CCAR1, CCDC14, CCDC186, CCDC25, CCDC28A, CCDC43, CCDC50, CCDC8, CCDC80, CCDC82, CCDC88A, CCDC91, CCDC93, CCDC9B, CCNF, CCNG1, CCNG2, CCNL2, CCNP, CCSER2, CD34, CD36, CD38, CD40, CD44, CD46, CD47, CD93, CDC16, CDC42, CDC5L, CDC73, CDCA7L, CDH13, CDK13, CDK6, CDKAL1, CDS2, CDV3, CELF1, CEP192, CEP350, CEP57, CEP63, CEP85, CEP95, CETN3, CFAP263, CFAP43, CFL2, CFLAR, CGGBP1, CHCHD7, CHD2, CHD6, CHD9, CHIC1, CHML, CHMP5, CHP1, CHRDL1, CHST14, CHTOP, CILK1, CILP, CIPC, CIRBP, CKAP2, CKAP5, CLASP1, CLASP2, CLCN3, CLEC7A, CLIC5, CLIP1, CLK4, CLMN, CLOCK, CLPX, CLSTN2, CLTC, CMBL, CMKLR2, CMYA5, CNNM4, CNOT6L, CNOT7, CNTROB, COA8, COG5, COL15A1, COL1A1, COL1A2, COL21A1, COL3A1, COL4A3, COL4A4, COL4A6, COL5A1, COL5A2, COL6A1, COL6A2, COL6A6, COLGALT2, COLQ, COPS4, COPS5, COQ10A, COQ2, COQ3, COX11, COX15, COX20, COX6C, COX7B, CPE, CPEB2, CPEB3, CPED1, CPNE3, CPSF2, CRBN, CREB1, CREB3L2, CREBL2, CRIM1, CROT, CRTC3, CRYBG3, CS, CSAD, CSDE1, CSNK1A1, CSRP3, CSTF3, CTCF, CTDSP2, CTDSPL, CTHRC1, CTSO, CTSV, CTXN3, CUL2, CUL3, CUL4A, CUL4B, CUL5, CUTC, CWC27, CX3CR1, CXADR, CXCL12, CXCL14, CXXC5, CXorf38, CYCS, CYLD, CYP2J2, CYP2U1, CYP3A4, CYP4A11, CYP4V2, CYP4X1, DAAM1, DACH1, DACT1, DAPK2, DBI, DBP, DBT, DCAF16, DCAF6, DCN, DCPH1, DCTN2, DCUN1D1, DDHD2, DDIT4L, DDR2, DDX1, DDX42, DDX46, DDX59, DDX6, DDX60, DECR1, DEK, DENND1B, DENND2C, DENND4C, DENR, DEPDC7, DET1, DGKZ, DGLUCY, DHFR, DHTKD1, DHX29, DHX30, DHX32, DHX40, DHX9, DICER1, DIP2A, DIPK1A, DIXDC1, DKK2, DLAT, DLC1, DLD, DLG1, DLG3, DLGAP4, DLK1, DMD, DMXL1, DMXL2, DNAH3, DNAH9, DNAJB14, DNAJC11, DNAJC13, DNM1L, DOCK5, DOCK9, DOK5, DOP1A, DPM1, DPP8, DPP9, DPT, DPY19L4, DPYSL3, DROSHA, DSEL, DSN1, DST, DTNA, DTWD2, DUSP10, DUT, DYNC1I2, DYNC1LI2, DYNLL2, DYRK2, DZIP3, E2F8, EBF1, EBI3, ECHDC1, ECHDC2, ECI2, ECM2, EDNRA, EEF1A1, EFCAB14, EFHC1, EGFR, EGR1, EHBP1L1, EID1, EIF2A, EIF2AK2, EIF2S3, EIF3A, EIF3F, EIF3L, EIF3M, EIF4EBP2, EIF4G2, EIF4G3, EIF5, EIF5B, ELAVL1, ELF2, ELK4, ELP1, EMC2, EMCN, EML1, EMP1, EN1, ENAM, ENDOD1, ENPEP, ENPP4, ENPP5, ENY2, EPB41L2, EPB41L3, EPB41L5, EPC1, EPDR1, EPHA4, EPM2AIP1, EPS15, ERBB3, ERBIN, ERI2, ERLIN2, ERMARD, ERMP1, ERVH48-1, ESD, ESF1, ESR1, ESRRG, ETAA1, ETFA, ETFDH, EXOC1, EXOC6, EXOSC10, EXOSC3, EXTL2, EYA1, EZH1, F2R, F5, FAM110B, FAM117B, FAM13A, FAM13B, FAM162A, FAM184B, FAM199X, FAM217B, FAM220A, FAM76A, FAR1, FARSB, FAS, FASTKD1, FAT1, FBLIM1, FBLN2, FBN1, FBP2, FBXL17, FBXL4, FBXL5, FBXO11, FBXO21, FBXO3, FBXO40, FBXO9, FBXW12, FBXW2, FBXW7, FCF1, FER, FEZ2, FGD4, FGFR1, FGGY, FGL2, FH, FHOD3, FILIP1L, FITM1, FKBP3, FKBP9, FMR1, FN1, FNBP4, FNDC1, FNDC3A, FNDC5, FNIP1, FOXJ3, FOXN2, FOXN3, FRA10AC1, FRAS1, FREM2, FRMD6, FRY, FRYL, FRZB, FSD1L, FSTL1, FUBP1, FUBP3, FUT6, FYCO1, FZD4, FZD7, GAB1, GABPB2, GALC, GALNT11, GART, GAS2, GAS7, GASK1B, GATAD1, GCC2, GDAP1, GFM1, GFM2, GGNBP2, GGTA1, GHITM, GIMAP6, GK, GLCCI1, GLCE, GLG1, GLO1, GLT8D1, GLT8D2, GMCL1, GNAS, GNG2, GNPTAB, GOLGA1, GOLGA4, GOLGA8A, GOLGA8N, GOLGB1, GON4L, GOT1, GOT2, GPAM, GPATCH8, GPBP1, GPBP1L1, GPD1, GPD1L, GPD2, GPHN, GPLD1, GPN3, GPR155, GPSM2, GPT2, GRB10, GRB14, GRK5, GRSF1, GSAP, GSK3B, GSN, GSPT2, GSTA4, GTF2F2, GTF2H3, GTPBP8, GTSE1, GUCY1A1, GUCY1A2, GUF1, GYS1, H1-0, H3C6, HADH, HADHB, HAPSTR1, HAUS2, HBB, HBS1L, HDAC9, HDHD2, HDIP1, HEATR5A, HEATR5B, HECTD1, HEG1, HELLS, HELZ, HEPH, HERC1, HEY2, HGS, HIBADH, HIBCH, HIF1AN, HINT3, HIPK1, HIPK3, HJV, HLA-DRB1, HLF, HLTF, HMBOX1, HMG20A, HMGB1, HMGCLL1, HMGCS1, HMGN1, HMGN2, HMGN3, HMGN5, HNRNPA1, HNRNPA2B1, HNRNPA3, HNRNPD, HNRNPDL, HNRNPH1, HNRNPK, HNRNPR, HNRNPU, HNRNPUL2, HOMER1, HOMER3, HOOK3, HOXA10, HOXA5, HP1BP3, HPS1, HRC, HSD17B4, HSD17B7, HSDL2, HSPA2, HSPA9, HSPB2, HSPB3, HSPG2, HTATSF1, HYCC2, IARS2, IBA57, IBTK, ICE2, ID4, IDH1, IDH3B, IDI1, IER3IP1, IFI27L2, IFI44, IFI44L, IFIT1, IFIT2, IFIT3, IFT25, IFT74, IFT80, IGDCC4, IGF2BP3, IGFBP5, IGIP, IKBKB, IKZF2, IL17D, IL17RD, IL7, ILF3, IMPA1, IMPACT, INO80D, INPP4A, INTS4, IP6K2, IPO8, IPO9, IQGAP1, IREB2, IRS1, ISCA1, ITFG1, ITGA1, ITGA3, ITGA7, ITGA9, ITGB1, ITGB1BP2, ITGBL1, ITIH4, ITIH5, ITM2A, ITM2B, ITSN1, JAK2, JARID2, JKAMP, JMJD1C, JPH1, JPH2, JUN, KALRN, KAT2B, KATNBL1, KBTBD2, KBTBD7, KCNA7, KCNJ2, KCNJ4, KCNN2, KCNV1, KCTD12, KCTD3, KDM2A, KHDRBS1, KIAA0040, KIAA0232, KIAA1217, KIAA1671, KIF13A, KIF13B, KIF1B, KIF5B, KIFAP3, KITLG, KIZ, KLF12, KLF13, KLF7, KLHDC2, KLHL20, KLHL24, KLHL27, KLHL28, KLHL41, KLHL5, KLHL7, KMT2E, KMT5B, KPNA3, KPNA4, KPNA5, KREMEN1, KTN1, KYAT3, LAMA2, LAMA4, LAMC1, LAMP2, LAPTM4B, LARP4B, LARP7, LARS1, LARS2, LASP1, LCLAT1, LCMT2, LCOR, LDB3, LDHA, LDHB, LDLRAD4, LEPROT, LGALSL, LGI1, LIFR, LIMA1, LIMCH1, LIN9, LMAN1, LMO7, LNPEP, LNPK, LONRF1, LONRF2, LPAR6, LPGAT1, LPP, LRP1B, LRPPRC, LRRC2, LRRC37A2, LRRC39, LRRC3B, LRRC40, LRRFIP1, LRRFIP2, LRRTM4, LSM14A, LSM5, LSM8, LSS, LTBP2, LTN1, LUC7L3, LUM, LYPLAL1, LYRM2, LYRM7, MACF1, MAF, MAGED1, MAGEF1, MALT1, MAMDC2, MAN1A2, MAOB, MAP1B, MAP2K4, MAP2K7, MAP3K2, MAP3K7CL, MAP4, MAP4K4, MAPK1, MAPK8, MAPKBP1, MAPT, MARCKS, MARF1, MARK3, MAU2, MBD5, MBIP, MBNL1, MBNL2, MBTD1, MBTPS2, MCC, MCCC1, MCEE, MCF2L2, MCM3AP, MDFIC, MDH1, MDM2, MDN1, MED1, MED12, MED13, MED13L, MED14, MED6, MEF2A, MEF2C, MEFV, MEGF10, MEOX2, METAP2, METTL14, METTL5, METTL9, MFAP5, MFN1, MFN2, MFSD8, MGAT4A, MGST2, MGST3, MIA2, MIB2, MICU2, MID1, MINDY1, MINDY2, MIS18BP1, MKRN1, MLF1, MLH1, MLLT10, MLLT6, MMADHC, MME, MMP17, MMS19, MMUT, MN1, MNAT1, MOB1B, MORF4L1, MOSPD1, MPDZ, MPHOSPH8, MPPED2, MRFAP1, MROH1, MRPL1, MRPL15, MRPL16, MRPL19, MRPL35, MRPS10, MRPS18C, MRPS22, MRPS30, MRPS31, MRS2, MRTFA, MRTFB, MSH2, MSI2, MSRB3, MSTN, MTCL2, MTF2, MTIF2, MTMR3, MTPAP, MTR, MTRES1, MTREX, MTSS1, MTURN, MTUS1, MTX2, MTX3, MVB12B, MXRA5, MYBPC2, MYCBP2, MYCT1, MYF5, MYF6, MYH1, MYH10, MYH13, MYH2, MYH3, MYH4, MYH6, MYH7, MYH7B, MYH8, MYL1, MYL12A, MYL3, MYL5, MYL6B, MYLIP, MYLK2, MYLK3, MYO1B, MYO1C, MYO5A, MYO5C, MYO6, MYO7B, MYO9A, MYOC, MYOM1, MYOM2, MYOM3, MYOT, MYOZ2, MYOZ3, MYSM1, MYZAP, MZT2B, N4BP2L2, NAA40, NAA50, NAALAD2, NAB1, NAIP, NAP1L3, NARS1, NAV1, NBN, NBR1, NCOA1, NCOA2, NCOA4, NCOR1, NDRG2, NDRG3, NDUFA8, NDUFAF1, NDUFAF4, NDUFB3, NDUFB5, NDUFC1, NDUFS1, NDUFS2, NDUFS4, NEB, NECTIN1, NEDD4, NEDD4L, NEK1, NEMF, NEO1, NES, NEURL1B, NEXN, NFATC2IP, NFATC3, NFATC4, NFE2L1, NFIA, NFIB, NFIX, NGLY1, NHLH2, NHLRC2, NHLRC3, NHSL2, NID2, NIPSNAP2, NIPSNAP3B, NKAP, NKTR, NNT, NOAZFP, NONO, NOTCH2, NOTCH3, NPFFR1, NPIPA1, NPNT, NPTN, NPY1R, NR1D2, NR2C1, NR2F2, NR3C1, NR3C2, NRAP, NRDC, NREP, NRP1, NSD2, NSRP1, NT5C2, NT5C3A, NT5DC1, NTN4, NUCB2, NUCKS1, NUCLEOLIN, NUDT12, NUDT13, NUDT16, NUDT21, NUDT3, NUDT6, NUDT9, NUSAP1, NXPE3, OASL, OAT, OBSCN, OCIAD1, ODF2L, OGA, OGN, OGT, OLFML1, OLIG1, OPA1, OPHN1, OPTN, ORC3, OSBP, OSBPL2, OSBPL6, OSBPL7, OTUD4, OXA1L, OXCT1, OXR1, P2RY1, PADI1, PAFAH1B1, PAIP2, PAIP2B, PAK1, PALLD, PALS1, PAM, PANK1, PAPOLA, PARG, PARP14, PATJ, PAX8, PBX1, PCBD2, PCBP2, PCDH7, PCDH9, PCF11, PCM1, PCMTD1, PCMTD2, PCNT, PCNX1, PCSK7, PCYOX1, PCYT1A, PDCD7, PDE4B, PDE4DIP, PDE5A, PDE7B, PDGFRB, PDHA1, PDHB, PDHX, PDIK1L, PDLIM3, PDLIM5, PDP1, PDZD2, PDZRN3, PEBP4, PECR, PEG3, PER3, PEX1, PEX3, PFKFB1, PFKM, PGAM2, PGAP1, PGF, PGM2L1, PGR, PGRMC2, PHACTR2, PHAX, PHF14, PHKA1, PHKB, PHKG1, PHLDB2, PHTF2, PHYH, PIAS1, PIK3C2A, PIK3C2B, PIK3CA, PIKFYVE, PIP4K2B, PIP5K1B, PITX2, PJA2, PKIA, PKN2, PKP2, PLA2G12A, PLAG1, PLAGL1, PLCB1, PLCB4, PLCD4, PLCE1, PLCL1, PLCL2, PLEC, PLEKHA5, PLGRKT, PLN, PLPPR4, PLRG1, PLS3, PLXDC1, PLXNC1, PMPCB, PNISR, PNMA8A, PNN, PNO1, PNRC2, PODXL, POGZ, POLB, POLI, POLK, POLR2B, POLR3F, POMT2, POPDC1, POPDC3, POU2F1, PPA2, PPARA, PPARGC1A, PPARGC1B, PPIC, PPID, PPIL3, PPIP5K2, PPL, PPM1K, PPM1L, PPP1CB, PPP1R12A, PPP1R12B, PPP1R14C, PPP1R2, PPP1R3A, PPP1R3B, PPP1R3C, PPP1R9A, PPP2R3A, PPP2R5C, PPP3CA, PPP3CB, PPP4R3B, PPP6C, PPP6R3, PPTC7, PPWD1, PRDX2, PRDX3, PREPL, PRKAA1, PRKAA2, PRKACB, PRKAR2A, PRKCQ, PRKDC, PRKG1, PRMT2, PROX1, PRP4K, PRPF18, PRPF38B, PRPH2, PRR11, PRR16, PRRC1, PRRX1, PRSS23, PRUNE2, PSMA4, PSMA5, PSMC2, PSMC6, PSMD1, PSMD6, PSME4, PTAR1, PTER, PTGDS, PTGR2, PTGR3, PTP4A2, PTPN11, PTPN13, PTPN14, PTPN21, PTPN4, PTPRB, PTPRD, PTPRO, PTPRS, PURA, PWWP3B, QDPR, QKI, QNG1, QRSL1, R3HDM2, RAB10, RAB11FIP3, RAB14, RAB3GAP1, RABEP1, RABGAP1, RABGAP1L, RABL3, RAD23B, RAD50, RAD51C, RALGAPA1, RALGAPA2, RANBP2, RANBP6, RAP2C, RAPGEF2, RAPH1, RARS1, RASA1, RASAL2, RASGRP3, RAVER2, RBAK, RBBP6, RBBP7, RBFOX1, RBFOX2, RBL1, RBM25, RBM26, RBM3, RBM39, RBM48, RBM5, RBM6, RBMS2, RC3H1, RC3H2, RCAN2, RCAN3, RCBTB1, RCHY1, RCN2, RCOR3, RCSD1, RDX, RECK, RECQL, REEP1, REEP5, RERGL, RET, RETREG1, RETSAT, RFC1, RFX7, RFXAP, RGMA, RGS10, RGS5, RHBDD1, RHNO1, RHOBTB1, RHOQ, RIF1, RIMKLB, RIOK2, RIOK3, RIPOR2, RMDN1, RMND5A, RMP64, RNF128, RNF13, RNF141, RNF144B, RNF146, RNF150, RNF168, RNF170, RNF19B, RNF213, RNF6, RNPC3, RO60, ROCK1, ROCK2, RPAP3, RPL11, RPL22, RPL35A, RPL6, RPL7, RPL7L1, RPP14, RPRD1A, RPS27A, RPS6KA2, RPS6KA3, RPS6KA5, RRAGD, RRP12, RSAD2, RSBN1L, RSPO3, RSRC2, RSRP1, RSU1, RTF1, RTN4, RUFY2, RUNX1T1, RWDD3, RWDD4, RXRG, RYR1, SACS, SAMD4B, SAMD9L, SAMM50, SAR1B, SATB1, SAXO6, SBK1, SC5D, SCAF11, SCAF4, SCAMP1, SCARA5, SCARB2, SCCPDH, SCD5, SCFD1, SCN11A, SCN4A, SCN7A, SCP2, SCPEP1, SCRN3, SCYL2, SDHA, SDHB, SDHD, SEC11A, SEC14L1, SEC14L2, SEC16B, SEC62, SEL1L2, SELENOP, SEMA3C, SEMA6D, SENP7, SERINC1, SERTAD2, SESN1, SESN3, SESTD1, SETBP1, SETD3, SETD5, SETD7, SETX, SF3A3, SF3B1, SFPQ, SFRP4, SFT2D2, SFXN1, SFXN4, SGCB, SGCD, SGCG, SGK1, SGSM2, SGTB, SH2D3A, SH3GL3, SH3KBP1, SH3PXD2A, SH3YL1, SHISA2, SHPRH, SIAH1, SIDT2, SIGLEC15, SIM1, SIX1, SIX4, SKA2, SKIC3, SKIL, SLAIN2, SLC12A2, SLC14A1, SLC16A1, SLC16A8, SLC18B1, SLC20A1, SLC20A2, SLC25A11, SLC25A12, SLC25A13, SLC25A16, SLC25A17, SLC25A27, SLC25A30, SLC25A36, SLC25A4, SLC25A40, SLC29A1, SLC29A2, SLC30A9, SLC35D1, SLC35D4, SLC35E1, SLC35E3, SLC35F5, SLC40A1, SLC44A1, SLC49A4, SLC4A7, SLC9A6, SLCO1A2, SLCO5A1, SLF2, SLK, SLMAP, SLTM, SMAD1, SMAD2, SMAD9, SMARCA1, SMARCA2, SMARCE1, SMC3, SMCHD1, SMIM14, SMIM20, SMIM30, SMIM7, SMN1, SMOC2, SMPX, SMTN, SMTNL1, SMYD1, SMYD2, SNAP23, SNAPC3, SNRNP70, SNUPN, SNX1, SNX2, SNX27, SNX4, SNX7, SOBP, SON, SORBS2, SOS1, SOS2, SOX6, SPAG16, SPAG7, SPAG9, SPARC, SPARCL1, SPDYE2, SPG11, SPN, SPOPL, SPPL2A, SPRED2, SPTBN1, SPX, SREK1, SRGAP2C, SRP14, SRP54, SRP9, SRRM1, SRSF1, SRSF10, SRSF11, SRSF3, SRSF5, SRSF6, SRSF8, SS18L1, SSBP3, SSC5D, SSH2, SSPN, ST3GAL2, ST3GAL6, STAG1, STAG2, STARD7, STAU2, STON2, STRBP, STRN, STT3B, STX16, SUB1, SUCLA2, SUCLG1, SUCLG2, SUGP2, SUGT1, SULT2A1, SUMO1, SUN1, SUOX, SUZ12, SVIL, SYNC, SYNCRIP, SYNE1, SYNM, SYNPO2, SYNPO2L, SYPL2, SYTL2, TAB3, TACC1, TACC2, TAF15, TAF9B, TAOK1, TAPT1, TARBP1, TARDBP, TASL, TATDN3, TBC1D4, TBCEL, TBCK, TBL1XR1, TBX15, TCAIM, TCEAL4, TCEAL7, TCEAL8, TCF3, TCF4, TCF7, TCP10L, TDRD3, TEAD1, TEF, TENT2, TENT5C, TERF1, TET1, TET2, TEX2, TFDP2, TFRC, TGFB2, THAP12, THBS4, THOC2, THRSP, THUMPD1, TIA1, TIMM17A, TIMM21, TIMM8A, TIMP2, TIMP3, TLK1, TLR10, TLR8, TM2D1, TM4SF18, TM6SF1, TM7SF3, TMBIM4, TMCC1, TMEM106B, TMEM108, TMEM126A, TMEM131, TMEM131L, TMEM150C, TMEM178A, TMEM178B, TMEM212, TMEM260, TMEM38B, TMEM41B, TMEM47, TMEM52, TMEM87A, TMEM9B, TMF1, TMT1A, TMX3, TMX4, TNFRSF19, TNFSF10, TNIK, TNKS2, TNNI1, TNRC6A, TNRC6B, TNRC6C, TOB1, TOGARAM1, TOMM20, TOMM70, TOP2B, TOR1AIP1, TP53INP1, TP63, TPCN1, TPD52, TPM3, TPR, TRA2A, TRAK1, TRAK2, TRAPPC10, TRAPPC11, TRAPPC13, TRAPPC9, TRDMT1, TRDN, TRIL, TRIM2, TRIM23, TRIM31, TRIM33, TRIM45, TRIM55, TRIM7, TRIO, TRIP11, TRIP12, TRIP4, TRMT11, TRMT13, TRMT1L, TRPC1, TRPC4, TRRAP, TSLIG3B, TSN, TSPAN12, TSPAN3, TSPYL1, TSTD1, TTC14, TTC23, TTC8, TTN, TUBGCP3, TUG1, TULP4, TUT4, TXLNB, TYRP1, U2AF1, U2SURP, UACA, UBA5, UBA6, UBE2D1, UBE2G1, UBE2H, UBE3A, UBE4A, UBR2, UBR3, UBXN4, UCHL5, UFL1, UFSP2, UGP2, UNC13B, UPF2, UPF3A, UQCC1, UQCR10, UQCRB, UQCRC2, USF3, USO1, USP13, USP14, USP16, USP22, USP25, USP32, USP34, USP45, USP46, USP47, USP48, USP54, USP8, USP9X, UTP11, UTRN, UVSSA, VAMP3, VAPA, VAPB, VBP1, VDAC1, VDAC3, VEZT, VIM, VLDLR, VPS13A, VPS13B, VPS13C, VPS13D, VPS36, VPS37B, VPS45, VPS50, VPS8, VWA5A, VWA8, WAC, WBP4, WDFY3, WDPCP, WDR11, WDR26, WDR37, WDR47, WDR7, WNK1, WNT5A, WSB1, WSB2, WWP1, XAF1, XIAP, XIRP2, XK, XPO1, XPO4, XRCC2, XRN1, XXYLT1, YAP1, YIPF5, YME1L1, YTHDC1, YTHDC2, YWHAG, ZBED4, ZBED5, ZBTB1, ZBTB18, ZBTB20, ZBTB37, ZC3H13, ZC3H14, ZC3H15, ZC3H7B, ZCCHC3, ZCCHC7, ZDHHC17, ZDHHC2, ZDHHC7, ZEB1, ZEB2, ZFPM2, ZFR, ZFYVE16, ZHX3, ZIC1, ZKSCAN1, ZKSCAN8, ZMAT1, ZMYM2, ZMYM4, ZMYND11, ZNF106, ZNF146, ZNF148, ZNF160, ZNF180, ZNF207, ZNF226, ZNF23, ZNF273, ZNF286A, ZNF292, ZNF302, ZNF320, ZNF33A, ZNF345, ZNF423, ZNF426, ZNF43, ZNF430, ZNF431, ZNF436, ZNF45, ZNF451, ZNF493, ZNF518A, ZNF532, ZNF559, ZNF573, ZNF587, ZNF605, ZNF611, ZNF638, ZNF652, ZNF658, ZNF664, ZNF665, ZNF674, ZNF675, ZNF677, ZNF680, ZNF684, ZNF71, ZNF711, ZNF721, ZNF738, ZNF75A, ZNF780B, ZNF791, ZNF814, ZNF827, ZNF83, ZNF84, ZNF85, ZNF853, ZNF862, ZNF875, ZNF880, ZNF93, ZRANB1, ZRANB2, ZSCAN30, ZYG11B
Column: Table1.xlsx-10_GSE7014upgene-Gene_symbol

Genes (1040): AATF, ABCE1, ABCF2, ABHD2, ABLIM2, ACACB, ACKR1, ACTR1A, ACYP1, ADAM7, ADM, ADPRS, ADRM1, ADSS2, AGO2, AGPAT2, AGRN, AGT, AHCY, AHSA1, AIFM2, AIP, AK2, AKAP8L, AKIRIN2, AKR1C3, AKR7A2, ALB, ALG2, ALG3, ALKBH2, ALYREF, AMFR, AMPD3, ANKRD37, ANP32D, ANTKMT, AOX1, AP1M1, AP2S1, APBA3, APEH, APOC3, APOLD1, AQP3, AREG, ARF3, ARF6, ARHGDIA, ARID5A, ARID5B, ARL2, ARPC4, ARRDC2, ARRDC4, ASNS, ASS1, ATAD2, ATF3, ATF4, ATG101, ATG4D, ATOX1, ATP13A3, ATP1A1, ATP6V0B, ATP6V0C, ATP6V0E1, AUP1, AURKAIP1, AVEN, B3GAT3, B4GALT3, B4GALT5, BAD, BANP, BAZ1A, BCAP31, BCAR1, BCL2L1, BCL6, BCL7B, BLOC1S4, BLVRB, BMAL1, BOD1, BRD2, BRD4, BRI3, BRPF1, BSG, BTG1, BTG2, BYSL, C11orf96, C12orf57, C14orf119, C16orf95, C19orf12, C19orf53, C1GALT1C1, C1QA, C1QB, C1QC, C1orf21, C6orf89, C7, CACNA1G, CAPNS1, CARD19, CARS1, CASP3, CATSPERE, CBLB, CC2D1B, CCDC107, CCDC71L, CCDC85B, CCDC86, CCN1, CCN6, CCNQ, CCT4, CD14, CD320, CD55, CD58, CD69, CDC34, CDC37L1, CDC42EP4, CDC42SE1, CDH7, CDK2AP2, CDK4, CDK9, CDKN1A, CEBPB, CEBPD, CELF2, CENPV, CFAP68, CHAC1, CHCHD5, CHD7, CHI3L1, CHIC2, CHMP1B, CHST3, CHST7, CHURC1, CIAO2B, CIAPIN1, CIB1, CIMIP2B, CINP, CISD3, CISH, CKS1B, CKS2, CLIC1, CLPP, CLPTM1, CLTB, CNBP, COMP, COMT, COMTD1, COPE, COPZ2, COTL1, COX14, COX8C, CP, CPNE2, CR1, CREB3, CRTC2, CRY1, CSHL1, CSN3, CSNK1D, CSRNP1, CSRP2, CST3, CST5, CTPS1, CTSB, CTSC, CTSD, CTSH, CTSL, CTU2, CXCR4, CYB561D2, CYBA, CYBC1, CYP1B1, CYP4B1, DAZAP1, DCAF13, DCT, DCXR, DDIT4, DDN, DDX21, DDX23, DDX28, DDX39A, DDX54, DEDD, DEF8, DENND4A, DEPP1, DERL2, DESI1, DGAT1, DHDH, DHPS, DHRS7, DIAPH1, DIMT1, DLG5, DNAJB12, DNAJB5, DNAJB9, DNAJC12, DNER, DNLZ, DNM2, DNPEP, DOT1L, DPH2, DPH3, DPP3, DRAP1, DTX3L, DUSP1, DUSP14, DUSP23, DUSP3, EBPL, ECE2, ECSIT, EDNRB, EEF1D, EFNA1, EGLN3, EIF2AK3, EIF2B2, EIF2S2, EIF4EBP1, EIF6, ELAVL3, ELL2, ELOB, ELOF1, EMC8, EMC9, EMG1, ENO1, ENTR1, EPHX1, ERAP1, ERCC1, ERI3, ERRFI1, ETS2, EXOC3, EXOSC5, EXT2, EZR, F13A1, FADS3, FAH, FAHD2A, FAM174C, FAM20C, FAM219A, FAM89B, FANCE, FARSA, FBXO10, FBXO16, FBXO31, FBXO5, FBXO6, FBXW5, FCER1G, FCGR2B, FCMR, FCRL3, FECH, FGFR2, FHOD1, FKBP4, FKBP5, FLAD1, FLII, FLOT1, FOSL2, FOXO1, FRAT2, FRMD8, FTH1, FTL, FUCA1, GABARAPL1, GADD45A, GADD45B, GADD45G, GADD45GIP1, GALNT15, GALNTL5, GAS6, GATAD2A, GATC, GCNT2, GDPD3, GEM, GEMIN4, GET3, GFER, GFI1B, GGCX, GGT5, GIT1, GJA4, GLRX, GLRX2, GLUL, GNB2, GPR137, GPR160, GPS1, GPX1, GPX3, GSTO1, GSTP1, GTF2E2, GTF2IRD1, GUCD1, GUK1, H1-4, H2AX, H2BC5, H4C8, HECTD3, HELZ2, HES1, HILPDA, HINFP, HIRA, HK2, HLA-G, HMGB3, HMOX1, HNRNPAB, HNRNPF, HOXC10, HOXC6, HOXC9, HPSE, HSD17B6, HTATIP2, HTRA2, HYOU1, ICAM1, ICAM2, ID3, IER3, IER5, IFITM1, IFITM2, IFRD2, IFT81, IGFBP3, IGFBP4, IGLL5, IKBIP, IL1R1, IL33R, IL6R, ILKAP, IMP4, IMPA2, IMPDH2, INHBB, INPP5K, INTS15, IP6K3, IPO7, IRAK1, IRAK2, IRF1, IRF2BPL, IRF7, IRS2, IRX3, ITGB5, ITPK1, ITPRIP, IVNS1ABP, JAGN1, JAK3, JMJD6, JPT1, JTB, KCNJ11, KDELR1, KDELR2, KDSR, KHDRBS3, KLC2, KLF10, KLF11, KLF2, KLF4, KLF6, KLHDC8B, KLHL21, KLHL29, KLHL8, KPNA2, KRT37, KRT7, KRTCAP2, KXD1, L3HYPDH, LAGE3, LAMTOR2, LAPTM5, LATS2, LBP, LCP2, LDLR, LIN37, LMAN2, LMBRD2, LONRF3, LRCH4, LRFN3, LRP10, LRRC59, LRRC8A, LSM10, LSM2, LSM7, LTF, LY96, LYRM4, LYVE1, MACROH2A1, MAD2L2, MAF1, MAFF, MAFG, MAFK, MAP2K2, MAPK12, MAPK4, MAPKAP1, MAPKAPK2, MAPKAPK5, MATCAP2, MAZ, MCAT, MCMBP, MCRIP2, MEA1, MECP2, MED16, MED19, MED26, MED31, MEDAG, METTL1, METTL22, METTL26, MFNG, MGAT4B, MGST1, MICOS13, MID1IP1, MIEN1, MIF, MIF4GD, MLLT1, MLX, MMRN1, MOB1A, MOB2, MOCS1, MPDU1, MPG, MPLKIP, MPZL2, MRAS, MRGBP, MRPL11, MRPL24, MRPL37, MRPL38, MRPL43, MRPL49, MRPL54, MRPS12, MRPS15, MRPS18A, MRPS26, MRTO4, MS4A4A, MSR1, MT1E, MT1F, MT1G, MT1H, MT1HL1, MT1M, MT1X, MT2A, MTCH1, MTMR14, MUC17, MVB12A, MVP, MXD1, MYBBP1A, MYC, MYDGF, MYG1, MYL9, NAA10, NABP1, NAMPT, NANS, NAP1L1, NCOA7, NDE1, NDUFA11, NDUFV3, NELFB, NETO2, NEU1, NFIC, NFIL3, NGB, NHP2, NINJ2, NKAIN4, NKIRAS2, NKX3-1, NLGN1, NME1, NMRK1, NMT1, NNMT, NOB1, NOG, NOP14, NOP16, NOP2, NPC1, NR1H2, NR2C2, NR2C2AP, NR4A2, NR4A3, NRBF2, NRXN3, NTMT1, NUBP2, NUDCD1, NUDT14, NUPR1, NXT1, ODC1, OGFOD3, ORMDL2, OSER1, OSMR, P2RX5, P2RY2, P4HB, PA2G4, PAG1, PAM16, PANK2, PARVB, PCBD1, PCGF1, PCK1, PCTP, PDCD2, PDE7A, PDK4, PDLIM2, PDXK, PEA15, PEF1, PELO, PEMT, PFKFB3, PFN1, PGAP6, PHACTR1, PHC2, PHF10, PHF5A, PHLDA1, PHLDA2, PIGH, PIM1, PIM3, PIP4P1, PITPNA, PITX1, PKDCC, PKIG, PLA2G15, PLA2G2A, PLAC8, PLCG1, PLEKHA1, PLEKHO1, PLIN2, PLP2, PLSCR1, PLTP, PNKP, PNMA1, PNP, PNPLA7, PNPLA8, POLD1, POLD2, POLDIP2, POLE4, POLR1C, POLR1D, POLR1H, POLR2D, POLR2E, POLR2F, POLR2H, POLR2I, POMGNT1, POMGNT2, POMZP3, POP7, POR, POSTN, PPDPF, PPIA, PPIB, PPIL1, PPP1CA, PPP1R10, PPP1R11, PPP1R14A, PPP1R18, PPP1R3D, PPP4C, PQBP1, PRDX4, PREB, PRELID1, PRELP, PREX2, PRMT5, PRPF19, PRPS1, PRR13, PSENEN, PSMB2, PSMB3, PSMC4, PSMD3, PSMD8, PSME3, PSMG3, PSMG4, PSPC1, PTGS1, PTH, PTMA, PTP4A3, PTPN1, PTRH1, PTRH2, PTTG1, PTX3, PUS1, PUS7, PVR, PWWP2B, R3HDM4, RAB15, RAB3IP, RABAC1, RABIF, RAC1, RALGDS, RALGPS2, RANGRF, RAPSN, RARA, RARRES1, RASD1, RASGEF1A, RASSF5, RBFA, RBPMS, RCC1, RELA, RER1, RETREG2, RFC2, RGCC, RGR, RGS1, RHBDD2, RHEB, RHOB, RHOD, RHOG, RHOU, RIMS2, RIOK1, RIOX2, RLIG1, RMC1, RMND5B, RNASE6, RNASEH2A, RNASEH2C, RND3, RNF113A, RNF126, RNF130, RNF149, RNF181, RNF24, RORA, RORC, RP2, RPL10L, RPL15, RPL22L1, RPL36, RPS19BP1, RPS27L, RPS8, RRAD, RRAS, RRP8, RRP9, RSBN1, RTL8A, RUVBL2, S100A11, S100A9, S1PR1, S1PR3, SAC3D1, SALL1, SAMD4A, SAMSN1, SAP30, SAT1, SBF1, SBNO2, SCAND1, SCGB1D1, SCLY, SCML2, SCO2, SCYL1, SDC4, SDF2, SDF4, SDHAF2, SEC24D, SEC61B, SELENOH, SELENOM, SELENOS, SERP1, SERPINA3, SERPINB1, SERPINB13, SERPINH1, SERTAD1, SF3B5, SFN, SGF29, SGMS2, SH3RF1, SHISA3, SIGMAR1, SIK1, SIK2, SIK3, SIKE1, SIVA1, SIX2, SLC10A3, SLC15A4, SLC19A2, SLC22A3, SLC22A4, SLC22A5, SLC23A3, SLC25A26, SLC25A28, SLC25A38, SLC25A5, SLC25A6, SLC2A3, SLC38A7, SLC39A1, SLC39A14, SLC39A3, SLC3A2, SLC5A3, SLC61A1, SLC66A2, SLC6A8, SLC7A5, SLC7A8, SLCO4A1, SLPI, SMCO4, SMIM12, SMIM3, SMUG1, SNAP29, SND1, SNN, SNRPB, SNRPG, SOAT1, SOX17, SPATA2, SPG21, SPIDR, SPIRE1, SPRING1, SPSB1, SPTB, SPTSSA, SQOR, SQSTM1, SRA1, SRGN, SRPK2, SRPRB, SRPX, SRPX2, SRXN1, SSBP4, SSNA1, SSR2, SSR4, SSTR1, SSU72, ST3GAL4, STARD10, STAT3, STAT5B, STC2, STEAP1, STEAP4, STIP1, STK10, STK17A, STK40, STOM, STX12, STYXL1, SUN2, SUPT4H1, SURF1, SURF4, SYNGR2, SYS1, SZRD1, TADA3, TAF10, TAF1D, TAF5, TAF5L, TAF6L, TAP1, TBL1X, TBL2, TBPL1, TCIM, TEAD3, TEAD4, TFCP2L1, TFE3, TGIF1, TGM2, THBD, THBS1, THBS2, THNSL2, THOC6, TICAM1, TIE1, TIMM10, TIMM17B, TIMM50, TIMP1, TIMP4, TINF2, TIPARP, TKT, TLE3, TLE4, TLNRD1, TMCC2, TMED9, TMEM100, TMEM109, TMEM120A, TMEM140, TMEM147, TMEM160, TMEM165, TMEM167A, TMEM176A, TMEM185B, TMEM222, TMEM258, TMEM42, TMEM45A, TMEM54, TMEM70, TMEM97, TNFAIP6, TNFRSF12A, TNFRSF1A, TNIP1, TNIP2, TOLLIP, TOM1, TOR1B, TOR3A, TP53, TP53RK, TPST2, TRAF3IP2, TRAF7, TRAPPC1, TRIM4, TRIP10, TRMT1, TSC2, TSC22D1, TSC22D3, TSEN34, TSPAN17, TSPAN5, TSPO, TST, TTC9C, TTI2, TUBB3, TUBG1, TUFM, TUSC1, TUSC2, TXN, TXNDC11, TXNDC17, TXNL4B, TYROBP, U2AF2, UBAC2, UBALD2, UBAP1, UBE2J1, UBE2M, UBE2QL1, UBE2S, UCHL1, UCK1, UFD1, UGCG, UPP1, UQCC3, UQCC4, URB1, USE1, UTP4, UXT, VAMP2, VAMP8, VARS1, VAV3, VPS28, VPS4A, VPS72, VSIG4, WBP1L, WBP2, WDR45, WDR74, WHAMM, WIPI1, WTAP, XBP1, XRN2, YARS1, YIF1A, YIPF1, YIPF3, YKT6, YPEL1, YRDC, ZBTB21, ZDHHC16, ZDHHC9, ZER1, ZFP36L1, ZFX, ZNF143, ZNF473, ZNF581, ZNF593, ZNF622, ZNF750, ZNF80, ZNHIT1, ZNHIT2, ZPR1, ZSWIM7, ZYX
Column: Table1.xlsx-11_GSE7014downgene-Gene_symbol

Paper: PMC11693595 (part 2 of 3)
